Paper: PMC7060479
Source: Rummagene, which extracts columns of genes from supplementary tables. Genes are given as human symbols even where the study used another organism, and not in the table's order.

Column: CAS-111-774.nxml--Synthetic_lethal_target
Caption: tend to be characteristic of different tumor types, such as SMARCA4 in lung adenocarcinoma (**1**)  Candidate drugs against synthetic lethal targets in cancers deficient in the SWI/SNF chromatin remodeling complexARID1BATRAURKABRD2BRD9CDK4/CDK6EZH2GCLCGSHGLI1HDAC2HDAC6KDM2BMDM2/MDM4OXPHOSPARP1PD‐1/PD‐L1PI3K/AKTSMARCA2SMARCA4SS18‐SSXUBE2CYES1
Genes (16): HDAC6 YES1 HDAC2 PARP1 ATR BRD9 KDM2B BRD2 AURKA SMARCA2 GLI1 EZH2 UBE2C GCLC ARID1B SMARCA4
